Paper: PMC10627628
Gene lists read by software from the paper's tables and supplementary files (Rummagene). Names were converted to human gene symbols, whatever the organism studied; row order is not kept.

Column: medi-102-e35826.nxml--Gene_names
Caption: preliminary PPI network with 301 nodes and 1448 edges. According to predefined filtering criteria, **2**  The information on 24 key target genesSRCMAPK1PIK3R1AKT1PIK3CALCKMAPK14FYNJUNLYNMAPK8JAK1EGFRCCND1ABL1PTK2BJAK2PRKCDPRKCZPTK2JAK3ESR1CREBBPPDPK1
Genes (24): ABL1 AKT1 CCND1 CREBBP EGFR ESR1 FYN JAK1 JAK2 JAK3 JUN LCK LYN MAPK1 MAPK14 MAPK8 PDPK1 PIK3CA PIK3R1 PRKCD PRKCZ PTK2 PTK2B SRC
